Source: Rummagene, which extracts columns of genes from supplementary tables. Genes are given as human symbols even where the study used another organism, and not in the table's order.

Genes (73): PTX3, FYN, MVP, ADH5, CKAP4, RIOK3, TFPI2, ADD3, BAX, VAV3, HPRT1, RAB32, SWAP70, DRAP1, BAD, MSH2, NQO1, RRAS, RPLP0, GPX3, ABCC1, KLF5, FNDC3B, ABCB1, TOP2B, B2M, AOX1, UBL3, GAPDH, CAT, LDHB, SERPINE1, SOAT1, ABCC2, GSTA4, ABCC3, SLCO4A1, ACTB, FDFT1, GSS, S100A10, ABCG2, IQGAP1, ALDH1A1, GSTM3, FERMT2, SKP2, VCAN, FGFR2, ADM, TP53, MMP1, TOP1, ABCC4, SLC7A5, IL1B, SERPINB2, MPC2, CXCL5, TFPI, PIR, PTOV1, NMT2, S100P, OPN3, EIF5A, BGN, EPCAM, HMG20B, PHLDA1, RABAC1, UBA1, TRIM2
Column: pone.0005645.s003.xls-cell_lines_probes-gene_symbol
Caption: set and 75 genes in the cell line data set measured by both platforms (**Table S1**)  An Excel spreadsheet listing the comparable RT-PCR probes and microarray probe sets used in this study.(0.03 MB XLS)  Click here for additional data file

Genes (83): CXCL1, CKAP4, MET, GPR155, ERBB2, TGFB1, CXCL8, PTGDR, CD48, HMGCS2, PI3, AHCY, TIMP3, OXCT1, CALU, VEGFA, TCF4, DNAJC10, MYC, TLR5, IFI16, GAPDH, TFF2, FCMR, CXCL2, CAV1, ACAT2, CA1, VCAM1, CXCL13, AQP8, IGFBP3, MGP, SIGLEC11, AMN, ABCA8, TRPM6, UBD, BCL2, CXCL3, THBS2, RBMS1, BGN, SPARC, SMARCA4, CA2, DUOX2, TNS1, TIMP1, COL4A1, MBD4, EGFR, HLA-DMA, CKB, CETN3, COPB1, MIF, OLFM4, SLC39A8, GUCA1B, CD44, CPA3, GUCA2A, MCAM, SPARCL1, IL1RN, KPNA4, PECAM1, LIPG, SCFD1, IGF1R, CPA2, PTGS2, MMP9, ESRRG, LCN2, MUC6, ADAMDEC1, VWF, CAND1, TERT, GMDS, HLA-DPA1
Column: pone.0005645.s003.xls-colon_probes-gene_symbol

Paper: PMC2680989
